Paper: PMC13601453
Gene lists read by software from the paper's tables and supplementary files (Rummagene). Names were converted to human gene symbols, whatever the organism studied; row order is not kept.

Column: 262_2026_4531_MOESM5_ESM.docx-0-Genes
Genes (10): CD163, IL10, GAPDH, CD86, CD80, HSPG2, MRC1, CCR7, CXCL8, AKT1
